Paper: PMC8294034
Source: Rummagene, which extracts columns of genes from supplementary tables. Genes are given as human symbols even where the study used another organism, and not in the table's order.

Column: fonc-11-599719.nxml--Gene
Caption: The correlation of all SNPs with OS was summarized in **Table 2**  Genetic correlation with OS, univariate analysis (N = 166)BMP2ACVR2ABMP1INHBCSMAD3TGFB1SMAD7SMAD9SMAD1SMAD4SMAD6
Genes (11): INHBC, ACVR2A, BMP1, SMAD6, SMAD9, SMAD1, BMP2, SMAD3, TGFB1, SMAD4, SMAD7
